Paper: PMC10103953 (part 1 of 3)
Source: Rummagene, which extracts columns of genes from supplementary tables. Genes are given as human symbols even where the study used another organism, and not in the table's order.

Column: media-7.xlsx-up-gene
Caption: response by cell type across specimens, tamoxifen-regulated genes were identified in non-malignant cell populations (**Supplementary Table 7**)  Supplementary Table 7 Comparison of tamoxifen and control treated non-malignant cell subpopulations within the selected 4 pairs of ER+/HER2- tumorsTab 1. Upregulated genes with tamoxifen treatment within fibroblastsTab 2. Enriched Hallmark gene sets for upregulated genes within fibroblastsTab 3. Enriched gene sets from curated breast cancer signatures for upregulated genes within fibroblastsTab 4. Downregulated genes with tamoxifen treatment within fibroblastsTab 5. Enriched Hallmark gene sets for downregulated genes within fibroblastsTab 6. Enriched gene sets from curated breast cancer signatures for downregulated genes within fibroblastsTab 7. Upregulated genes with tamoxifen treatment within macrophage cellsTab 8. Enriched Hallmark gene sets for upregulated genes within macrophage cellsTab 9. Enriched gene sets from curated breast cancer signatures for upregulated genes within macrophage cellsTab 10. Downregulated genes with tamoxifen treatment within macrophage cellsTab 11. Enriched Hallmark gene sets for downregulated genes within macrophage cellsTab 12. Enriched gene sets from curated breast cancer signatures for downregulated genes within macrophage cells
Genes (597): ABHD17C, ABHD2, ABL2, ABRACL, ACTB, ACTG1, ACTN1, ACTN4, ADAM9, ADIRF, AFMID, AHNAK2, AHR, AKR1C1, ALDH1A3, ALG3, ALYREF, AMFR, ANAPC11, ANPEP, ANXA11, ANXA2, ANXA3, AP1G1, AP2S1, APRT, ARF6, ARHGDIB, ARNT, ARPC1A, ARPC1B, ARPC2, ARPC3, ARPC5, ATOX1, ATP1B1, ATP2B4, ATP5F1A, ATP5F1C, ATP5F1D, ATP5F1E, ATP5MC1, ATP5MC3, ATP5MF, ATP5MG, ATP5MJ, ATP5MK, ATP5PD, ATP5PF, ATP5PO, ATP6V0E1, AURKAIP1, B2M, B4GALT5, BASP1, BATF, BCAM, BCAP31, BCL3, BCL9, BEST1, BEX3, BLOC1S1, BMPR1B, BPIFB1, BRI3, BRK1, BTG3, BZW1, C12orf75, C19orf33, C19orf53, C1QBP, C1orf56, CACNG4, CACYBP, CALM1, CALML5, CALY, CAP1, CAPZB, CARD19, CARHSP1, CBR1, CBX1, CCDC117, CCL2, CCN1, CCND1, CCT2, CCT3, CCT6A, CD24, CD47, CD59, CD63, CD74, CD81, CD9, CDC25B, CDC42, CDC42SE1, CDCP1, CDH1, CDKN2A, CEACAM5, CEACAM6, CEMIP, CEMIP2, CENPX, CFL1, CFL2, CHCHD1, CHD7, CIB1, CISD1, CISD3, CISH, CKLF, CLDN3, CLDN4, CLDN7, CLTB, CLU, CMIP, COA3, COA4, CORO1C, COX16, COX4I1, COX5A, COX5B, COX6A1, COX6B1, COX6C, COX7A1, COX7A2, COX7B, COXFA4, COXFA4L3, CPB1, CPE, CPT1A, CREB3L1, CRIM1, CRIP1, CRIP2, CST5, CSTB, CTBP1, CTDSP2, CTNNB1, CTSB, CTSL, CTSS, CXADR, CXCL14, CYB5A, CYBA, CYP1B1, DBI, DBNDD1, DEGS2, DHX9, DIAPH1, DLL3, DNAJA1, DRAP1, DSG2, DTNA, DYNLL1, DYNLT1, DYNLT2B, EFNA5, EGLN3, EGR1, EIF4A1, EIF4E2, EIF4EBP2, EIF5A, ELK3, ELOB, EMB, EMC6, ENO1, EPPK1, EPS8, EZR, FABP5, FADS1, FADS2, FGD6, FKBP3, FKBP4, FLNA, FLOT2, FNIP2, FUBP1, FXYD3, FXYD5, GALNT3, GALNT6, GAPDH, GASK1B, GATA3, GBP2, GGCX, GLRX, GLUL, GNAQ, GNG5, GOLM1, GPI, GPRC5A, GSN, GSTO1, GSTP1, GTF2A2, GTF2H5, GUK1, H2AC19, H3-3A, HDAC1, HDAC2, HEBP2, HIF1A, HIGD1A, HK1, HMGB1, HMGB3, HNRNPA2B1, HNRNPD, HNRNPM, HSBP1, HSBP1L1, HSP90AA1, HSPA4, HSPA8, HSPB1, HSPB8, HSPE1, ID1, IDH2, IFI27L2, IFI6, IFITM1, IFITM2, IFITM3, IGFBP4, IL20, IL24, INHBB, INSR, IRF2BPL, IRS1, ITGA2, ITGA3, ITGB1BP1, ITGB6, JPT1, KHDRBS1, KRT15, KRT18, KRT19, KRT23, KRT7, KRT8, KRT81, KTN1, LAD1, LAMA5, LAMTOR5, LDHA, LDHB, LEPROTL1, LETM1, LGALS3, LGALS3BP, LGALS9, LMCD1, LMTK3, LRP10, LRRC75A, LSM2, LSM3, LSM5, LY6E, LYSMD2, MACC1, MACROH2A1, MAN1A1, MAP1B, MAP3K12, MAP4K4, MAP9, MAPRE2, MARCKS, MARCKSL1, MAT2A, MBP, MDK, ME1, MESP1, MGAT4A, MGST2, MGST3, MICOS10, MIF, MLF2, MOCS2, MRNIP, MRPL12, MRPL20, MRPL33, MRPL36, MRPL41, MRPL51, MRPL57, MRPS21, MRPS34, MSN, MSRB2, MTHFR, MUC1, MUC2, MX1, MYADM, MYEOV, MYH9, MYL12A, MYL12B, MYL6, MYOF, MZT2B, NAV1, NDUFA12, NDUFA2, NDUFA3, NDUFA8, NDUFAB1, NDUFAF8, NDUFB1, NDUFB10, NDUFB2, NDUFB3, NDUFB4, NDUFB6, NDUFB7, NDUFB9, NDUFC1, NDUFC2, NDUFS5, NDUFS6, NDUFV2, NEDD8, NET1, NHERF1, NHP2, NICOL1, NMB, NME1, NME2, NME4, NOP10, NOP56, NPC2, NPY1R, OCIAD2, ORMDL2, OSMR, PAFAH1B3, PARK7, PARP4, PBX1, PCBD1, PCSK1N, PDCD5, PDCD6, PDLIM5, PDS5B, PEX11A, PFKP, PFN1, PFN2, PGAM1, PGK1, PHB1, PHKG1, PHLDA1, PIGM, PKIB, PKIG, PKM, PLAAT4, PLAT, PLAU, PLAUR, PLOD2, PLSCR1, POLR2H, POLR2L, POMP, PPA1, PPIA, PPP3CA, PRDX1, PRELID1, PRKACB, PROM2, PRR15L, PRSS23, PSMA1, PSMA4, PSMA7, PSMB1, PSMB2, PSMB3, PSMB7, PSMB8, PSMD2, QKI, RAB11FIP1, RAB25, RAB29, RAB32, RAN, RARA, RASSF3, RBM14, RBM8A, RBX1, RHOA, RHOBTB3, RHOC, RIN2, RNASEH2C, RNF145, RPL23A, RPL26L1, RPL31, RPS17, RPS26, RPS7, RUNX1, S100A10, S100A11, S100A13, S100A16, S100A2, S100A4, S100A9, SAMD12, SAP18, SBNO1, SCAMP3, SCD, SCNN1A, SDC1, SDCBP, SDHC, SEC14L1, SECTM1, SELENOW, SEM1, SEMA6A, SEPTIN11, SERPINB1, SET, SFPQ, SH3BGRL, SH3BGRL3, SH3KBP1, SINHCAF, SIPA1L3, SKA2, SKP1, SLC12A2, SLC16A3, SLC16A6, SLC39A4, SLC40A1, SLC7A2, SLFN5, SLIRP, SMARCA1, SMIM22, SNAPIN, SNCG, SNF8, SNRPB, SNRPC, SNRPD1, SNRPD2, SNRPD3, SNRPE, SNRPF, SNRPG, SOCS3, SOX9, SPATS2L, SPECC1, SPINK1, SRI, SRP14, SRSF2, SRSF3, SRSF6, SRSF7, SSBP1, SSH2, STC1, STIP1, STMP1, STOM, SUB1, SUMO2, SYNC, SYNGR2, TACSTD2, TCEAL4, TCIM, TES, TFAP2A, TFF1, TFF3, TGFB2, TGM2, TGOLN2, THBS1, THOC7, TIMM8B, TIMP1, TIMP2, TM2D2, TM4SF1, TMA7, TMBIM4, TMC5, TMEM147, TMEM14A, TMEM14B, TMEM192, TMEM98, TMSB10, TMSB4X, TPI1, TPM1, TPM3, TPM4, TRAPPC1, TRPA1, TRPS1, TSKU, TSPAN15, TSPAN3, TSPO, TUBA1A, TUBB, TUBB4B, TUBB6, TUSC3, TXN, TXNDC17, UBA52, UBAP2L, UBE2E2, UBE2L3, UBE2N, UBE2Q1, UBL5, UQCC3, UQCR10, UQCR11, UQCRH, UQCRQ, UROS, USP53, VAMP8, VAT1, VCL, VIM, VOPP1, VPS13C, VWA1, WDR1, WFDC2, WSB2, XBP1, XPO1, YWHAB, YWHAE, ZC3H4, ZDHHC2, ZFHX3, ZFP36L2, ZNF217, ZNF516

Column: media-7.xlsx-down-gene
Genes (613): AAK1, AARS1, ABHD5, ACADSB, ACBD3, ACO2, AEN, AGR2, AHI1, AKAP17A, AKAP8L, AKR1A1, AKTIP, ALDH2, ALG5, ALKBH7, ANG, ANKRD30A, ANKRD30B, AP1AR, ARCN1, ARF1, ARF4, ARFGAP3, ARFIP2, ARG2, ARHGAP29, ARHGAP45, ARHGEF2, ARHGEF38, ARID5A, ARL1, ARL4A, ARL8B, ARMCX1, ARMCX3, ASNS, ATF3, ATF4, ATG101, ATXN1, BAG1, BBC3, BCAS2, BCL2, BET1, BEX2, BEX5, BHLHE40, BICDL2, BLOC1S6, BLTP3B, BNIP3L, BOD1, BRD1, BTG1, C15orf61, C19orf25, C1orf122, CALCOCO2, CALR, CALU, CAMTA2, CANX, CAP2, CARS1, CAT, CBR3, CBY1, CCDC107, CCDC124, CCDC174, CCDC186, CCNB1IP1, CCNH, CCPG1, CD44, CD55, CDC42EP1, CDK2AP2, CDV3, CDYL, CEBPB, CEBPG, CEP57, CERS4, CFAP36, CHAC1, CHD2, CHD9, CHPF, CIMAP1B, CIRBP, CIRSR, CISD2, CKAP4, CKS1B, CLIC4, CLIP1, CLK1, CNN3, COBLL1, COG3, COPB2, COPE, CRB3, CREB3, CREBRF, CREBZF, CRELD2, CSGALNACT2, CTNNAL1, CTU1, CYCS, CYLD, DAPK3, DCPS, DDIT3, DDIT4, DDOST, DDX10, DDX17, DDX21, DDX49, DDX50, DERL2, DESI1, DHCR7, DHPS, DNAAF11, DNAJB11, DNAJB9, DNAJC1, DNAJC10, DNAJC12, DNAJC3, DNASE2, DPCD, DSEL, DST, DUSP1, DUSP10, DUSP14, DUSP16, DYRK4, EBP, ECH1, ECI1, ECSIT, EDF1, EEF1D, EHF, EIF1, EIF2A, EIF2AK3, EIF2S2, EIF4B, EIF4EBP1, EIF4G3, EIF5, EMC2, EMC9, EPB41, EPRS1, ERG28, ERLEC1, ERP29, ERP44, ESCO1, ESRP1, EXOSC1, EXOSC8, EXPH5, FAM110B, FAM241A, FAM3C, FBXO32, FDPS, FEM1C, FICD, FKBP11, FKBP14, FKBP2, FNBP4, FNDC3A, FNTA, FTH1, FTL, FYRD1, GABARAPL1, GADD45A, GADD45B, GCLM, GCNT2, GDF15, GEM, GET3, GFPT1, GK, GLCCI1, GMDS, GMPPA, GMPPB, GNAI3, GNL2, GNL3, GNPTG, GOLGA2, GOLGA4, GOLGA5, GOLGB1, GOLT1B, GORASP2, GOT1, GPCPD1, GPR108, GPT2, GTF2F2, GTPBP2, H1-0, H2AC25, H2BC15, HAGH, HBEGF, HBP1, HCFC1R1, HDLBP, HECTD1, HERPUD1, HILPDA, HINT2, HM13, HMG20B, HMGCR, HMGCS1, HMOX1, HOMER2, HOOK2, HSD17B7, HSP90B1, HSPA13, HSPA5, HSPA9, HSPD1, HYI, HYOU1, IARS1, IBTK, ICA1, IDI1, IFRD1, IGBP1, INSIG1, INSIG2, INTS6, IRF1, IRX2, IRX5, ISG20, ISOC2, ITGAV, JAK1, JMJD1C, JOSD1, JUN, JUND, KAT8, KCMF1, KCNE4, KCNMA1, KDELR1, KDELR2, KIAA0040, KLF6, KLHL21, KRT16, LARP1B, LARP6, LDLR, LENG1, LITAF, LMAN1, LMAN2, LMO4, LONP1, LRIF1, LRRC59, LRRFIP1, LRRFIP2, LYSMD3, LZTFL1, MAF1, MANF, MAP1LC3B, MAP4, MAPK6, MARCHF3, MCFD2, MED19, MED8, MGST1, MIA2, MIA3, MICA, MIPOL1, MKNK2, MLEC, MOK, MPC1, MPG, MPHOSPH10, MPHOSPH8, MPZL2, MRPL54, MRPS10, MRPS6, MT-ATP6, MT-ATP8, MT-CO1, MT-CO2, MT-CYB, MT-ND1, MT-ND2, MT-ND4, MT-ND4L, MT-ND5, MT1E, MT1F, MT1G, MT1M, MT1X, MT2A, MTDH, MTHFD2, MTURN, MVB12A, MVD, MYDGF, N4BP2L2, N4BP3, NANS, NAPA, NARS1, NEBL, NEU1, NFKBIA, NFKBIL1, NIBAN1, NKTR, NOL7, NOP53, NQO2, NR2F2, NRARP, NRBF2, NSMCE2, NTN4, NUBP2, NUCB2, NUDT16L1, NUPR1, NXT1, OBP2B, OFD1, OGFRL1, OSBP, OSBPL1A, OSBPL9, OSER1, OSTC, P4HB, PARP2, PCK2, PCMTD1, PDCD4, PDIA3, PDIA5, PDIA6, PEF1, PELO, PGM3, PGP, PGRMC2, PHF1, PHGDH, PIERCE1, PIH1D1, PIM3, PIP4P1, PJA2, PLCG2, PLPP5, PMM1, PMM2, PNPLA8, PNRC1, PPIB, PPIL2, PPP1R15A, PPP1R2, PPP2R2A, PQBP1, PRELID3B, PRLR, PRRC1, PSAP, PSAT1, PTP4A1, PTRH1, PTS, PYCR1, QTRT1, RAB40B, RAB5A, RAB9A, RABAC1, RALA, RASEF, RASSF1, RB1CC1, RBCK1, RBL2, RBM39, REL, REXO2, RHOQ, RHOV, RIOK2, RIPK2, RNF114, RNF187, RNF19A, RORC, RPN1, RPN2, RRBP1, RSL1D1, RSL24D1, RSRP1, RTCB, SACK1F, SC5D, SCFD1, SDF2L1, SDHD, SEC11C, SEC13, SEC23B, SEC24D, SEC31A, SEC61A1, SEC61G, SEC63, SEL1L, SELENOK, SELENOP, SELENOS, SEPHS2, SERP1, SESN2, SETD7, SF3B5, SGF29, SH3BGR, SHB, SHMT2, SIRAL2, SIRT2, SLC1A4, SLC25A36, SLC25A6, SLC30A1, SLC35B1, SLC38A1, SLC38A2, SLC39A7, SLC3A2, SLC44A1, SLC50A1, SLC52A2, SLC7A11, SLC7A8, SLC9D1, SLK, SMC5, SMG1, SNAP29, SNAPC2, SNW1, SPAG9, SPCS2, SPIRE1, SPSB3, SPTY2D1, SQLE, SQSTM1, SREBF2, SREK1, SRP19, SRP54, SRP72, SRPRA, SRPRB, SRRM2, SSR1, SSR2, SSR3, STK40, STX3, STX4, STX5, SYF2, TAF1D, TAX1BP1, TCEA1, TCP11L2, TFAP2B, TFDP2, TFG, THAP7, THOC6, THRAP3, THUMPD3, TIMM10B, TIMM44, TINAGL1, TINCR, TKT, TLCD5, TMED1, TMED10, TMED5, TMED7, TMED9, TMEM125, TMEM214, TMEM258, TMEM263, TMEM39A, TMEM41B, TMEM45B, TMF1, TMPRSS3, TNFAIP8, TNFRSF12A, TNFRSF18, TOP1, TOX3, TOX4, TP53RK, TPD52, TPD52L1, TPGS1, TPPP3, TRABD, TRAM1, TRAPPC4, TRIB1, TRIB3, TRIM27, TRIM29, TRIP11, TSC22D1, TSPYL2, TSSC4, TUBA4A, TULP3, TXNRD1, UACA, UBA5, UBALD1, UBC, UBE2B, UBXN1, UBXN4, UCHL3, UFD1, UFM1, UNC5B, UQCC4, USE1, USO1, USP12, USP16, VAV3, VEGFA, VSIG10L2, WDFY2, WDR13, WDR33, WDR45, WIPI1, XPOT, YARS1, YIPF2, YIPF5, YJU2B, ZBTB21, ZC3H7A, ZCCHC7, ZFAND1, ZFAND2A, ZNF165, ZNF22, ZNF24, ZNF331, ZNF419, ZNF503, ZNF506, ZNF524, ZNF791, ZNF91, ZPR1

Column: media-7.xlsx-cluster_3_resistance_signature-Cluster_3_tamoxifen_resistance_signature_scTAM-resistance-C3
Genes (299): ACTB, ACTG1, ACTN1, ADAM9, ADIRF, AFMID, AKR1C1, ALDH1A3, ALYREF, AMFR, ANXA11, ANXA3, AP2S1, APRT, ARHGDIB, ARPC2, ARPC3, ATOX1, ATP1B1, ATP2B4, ATP5F1D, ATP5F1E, ATP5MC1, ATP5MC3, ATP5MF, ATP5MG, ATP5MJ, ATP5MK, ATP5PD, ATP5PF, ATP6V0E1, BASP1, BTG3, C19orf33, C1QBP, C1orf56, CALM1, CALML5, CAP1, CAPZB, CARD19, CARHSP1, CCL2, CCN1, CCND1, CCT2, CD24, CD47, CD59, CD9, CDC42, CDC42SE1, CEACAM5, CEACAM6, CENPX, CFL1, CHCHD1, CLDN4, CLTB, CLU, COX4I1, COX5A, COX6B1, COX6C, COX7A1, COX7A2, COX7B, COXFA4, COXFA4L3, CPB1, CRIP1, CST5, CSTB, CTNNB1, CTSL, CXCL14, CYB5A, CYP1B1, DBI, DTNA, DYNLL1, DYNLT1, EFNA5, EGLN3, EGR1, EIF5A, ELOB, ENO1, EPPK1, EZR, FLNA, FNIP2, FXYD3, FXYD5, GAPDH, GATA3, GLUL, GNG5, GSTP1, GTF2A2, H3-3A, HEBP2, HIF1A, HIGD1A, HMGB1, HNRNPM, HSBP1, HSP90AA1, HSPA8, HSPB1, HSPB8, HSPE1, ID1, IFI6, IFITM2, IFITM3, IGFBP4, IL20, IL24, IRF2BPL, ITGA2, JPT1, KRT15, KRT18, KRT19, KRT23, KRT7, KRT8, KRT81, KTN1, LDHA, LDHB, LGALS3BP, LRRC75A, LY6E, LYSMD2, MACC1, MAP1B, MAP9, MARCKS, MARCKSL1, MDK, MESP1, MGST2, MGST3, MICOS10, MIF, MRPL20, MRPL36, MRPL41, MUC1, MX1, MYH9, MYL12A, MYL12B, MYL6, MYOF, NDUFA12, NDUFA2, NDUFAB1, NDUFAF8, NDUFB1, NDUFB10, NDUFB2, NDUFB3, NDUFB4, NDUFB6, NDUFC2, NDUFS5, NDUFS6, NDUFV2, NEDD8, NHERF1, NHP2, NICOL1, NME1, NME4, NOP10, NPY1R, OCIAD2, PARK7, PBX1, PCSK1N, PDLIM5, PEX11A, PFN1, PFN2, PGK1, PHLDA1, PKIB, PKM, PLAAT4, PLAT, PLAU, PLAUR, PLOD2, PLSCR1, POLR2L, POMP, PPA1, PPIA, PPP3CA, PRDX1, PSMA7, PSMB1, PSMB2, PSMB3, RAB11FIP1, RAN, RASSF3, RBX1, RHOBTB3, RHOC, RPL26L1, RPS26, RUNX1, S100A10, S100A11, S100A13, S100A16, S100A2, S100A9, SAP18, SECTM1, SELENOW, SEM1, SERPINB1, SET, SFPQ, SH3BGRL, SH3BGRL3, SKP1, SLC16A3, SLC16A6, SLC39A4, SLC40A1, SLFN5, SMIM22, SNCG, SNRPD1, SNRPD3, SNRPE, SNRPF, SOCS3, SPATS2L, SPINK1, SRI, SRP14, SRSF2, SRSF3, SRSF6, SRSF7, SSBP1, STC1, STOM, SUB1, SUMO2, SYNGR2, TACSTD2, TCIM, TFF1, TFF3, TGFB2, TGM2, THBS1, TIMM8B, TIMP1, TM4SF1, TMA7, TMC5, TMEM14A, TMSB10, TMSB4X, TPI1, TPM1, TPM3, TPM4, TRAPPC1, TSPAN15, TSPAN3, TSPO, TUBA1A, TUBB4B, TXN, TXNDC17, UBL5, UQCR10, UQCR11, UQCRQ, USP53, VAMP8, VIM, VOPP1, WDR1, WFDC2, XBP1, YWHAB, YWHAE, ZC3H4

Column: media-2.xlsx-up-gene
Caption: for basal epithelial cells (BEp), luminal progenitor cells (LEp_prog), and mature luminal cells (LEp), (**Supplementary Tables 2**)  Supplementary Table 2: Comparison of tamoxifen and control treated basal epithelial cells (BEp) from normal samplesTab 1. Upregulated genes with tamoxifen treatment within BEpTab 2. Enriched Hallmark gene sets for upregulated genes within BEpTab 3. Enriched gene sets from curated breast cancer signatures for upregulated genes within BEpTab 4. Downregulated genes with tamoxifen treatment within BEpTab 5. Enriched Hallmark gene sets for downregulated genes within BEpTab 6. Enriched gene sets from curated breast cancer signatures for downregulated genes within BEp
Genes (112): ACTA2, ACTG2, AGPAT5, AKR1B1, ANKRD10, ANO1, APOE, BAG3, BST2, C2CD4B, CAV1, CCND2, CCNL1, CDKN1A, CHD2, CHIC2, CLMP, CNBP, COL17A1, CPNE8, CRYAB, CSRP2, CTNNAL1, CXCL1, CXCL8, DDIT3, DKK3, EGR1, EPAS1, FAT1, FGF2, FOS, FTH1, FTL, GADD45A, GCLM, GEM, GPC1, GSTO1, GYPC, HBEGF, HINT1, HIVEP1, HIVEP2, HMOX1, HSP90B1, HSPD1, HYCC1, ICAM1, IFI16, IFRD1, IL32, IL6, INSIG1, KDM6B, KIF1A, KRT14, KRT17, KRT5, LGALS1, LIF, LY6K, LYAR, MAB21L4, MAP2K3, MMP14, MT1E, MT1G, MT1M, MT1X, MT2A, NASP, NFIL3, NFKB1, NIBAN1, NRP2, NUCLEOLIN, NXN, NXT1, ODC1, PLAU, PRMT1, PRNP, RGS16, SERPINB5, SERTAD1, SFN, SLC1A5, SLC2A1, SLC30A1, SLC39A14, SLC43A3, SMIM3, SOCS3, SOD2, SPAG9, SPP1, SPRY2, SQSTM1, TAGLN, TINAGL1, TNC, TNFAIP3, TNFAIP6, TPM2, TUBB2B, TXN, UCHL1, VEGFA, VSNL1, WTAP, ZFP36

Column: media-2.xlsx-down-gene
Genes (76): ACTG1, ALDH1A3, ANKRD30A, ANKRD36C, ATP1B1, AZGP1, CALM2, CARHSP1, CAST, CCK, CCND1, CD24, CLDN4, CLIC1, COX4I1, CRYBG1, DSC2, ELF3, EZR, FXYD3, GLRX, GNAS, GPX4, IDH2, KRT15, KRT16, KRT18, KRT19, KRT8, KYNU, LMNA, LYPD3, MAL2, MGP, MT-ATP6, MT-CO1, MT-CO2, MT-CO3, MT-CYB, MT-ND1, MT-ND2, MT-ND3, MT-ND4, MT-ND4L, MT-ND5, MT-ND6, MUC1, MUCL1, MYL12B, PERP, PRSS23, PTGR1, RBM47, REEP5, RPL22, S100A14, S100A6, S100A9, SAT1, SERF2, SLPI, SMIM14, SPINT2, TBX3, TC2N, TCIM, TGM2, TMSB10, TMSB4X, TNFRSF11B, TNFSF10, TSPO, USP53, VAMP8, WFDC2, YWHAZ

Column: media-5.xlsx-up-gene
Caption: identified 110 downregulated genes and 90 upregulated genes with tamoxifen treatment (complete list in **Supplementary Table 5**)  Supplementary Table 5: T47D response to tamoxifenTab 1. Upregulated genes with tamoxifen treatment within T47D cell lineTab 2. Enriched Hallmark gene sets for upregulated genes within T47D cell lineTab 3. Enriched gene sets from curated breast cancer signatures for upregulated genes within T47D cell lineTab 4. Downregulated genes with tamoxifen treatment within T47D cell lineTab 5. Enriched Hallmark gene sets for downregulated genes within T47D cell lineTab 6. Enriched gene sets from curated breast cancer signatures for downregulated genes within T47D cell line
Genes (86): AARS1, ACTG1, ATP5F1E, ATP5ME, BHLHE40, BRI3, CD24, CDK2AP2, CUTA, DDIT3, DHCR7, DNAJB9, EEF1A1, EEF1D, EIF4EBP1, FDFT1, FDPS, FTH1, FTL, GGCT, GNPDA1, GPNMB, H4C3, HERPUD1, HMGCR, HMGCS1, HSPA5, HYOU1, IDI1, INSIG1, KLHL24, MKNK2, MSMO1, MT1X, MT2A, MTHFD2, MVD, NEU1, NPC2, NUPR1, PTMA, RPL10, RPL11, RPL12, RPL21, RPL22, RPL22L1, RPL28, RPL32, RPL34, RPL35, RPL35A, RPL36, RPL37, RPL37A, RPL39, RPL41, RPL8, RPLP2, RPS12, RPS13, RPS14, RPS15, RPS15A, RPS21, RPS23, RPS24, RPS27, RPS28, RPS29, RPS5, RPS8, S100A6, SAT1, SAT2, SCD, SEC61B, SELENOK, SELENOS, SQLE, SQSTM1, TAF1D, TCF25, TMEM258, TMEM97, WDR45B

Column: media-5.xlsx-down-gene
Genes (109): AHSA1, ARL3, ARL6IP1, ARPC5, ATP5MC3, B4GALT1, BIRC5, BNIP3, CA12, CA8, CALM2, CALM3, CCNB2, CCT3, CCT5, CDV3, CENPE, CITED2, DEGS2, DNAJA1, DYNLL1, ECT2, EIF4A3, ENO1, ERH, FKBP4, FKBP5, FMN1, GABARAPL2, GATA3, GNG11, GOLM1, GREB1, H2AZ1, H2AZ2, H3-3A, HNRNPA2B1, HNRNPH3, HNRNPM, HSP90AA1, IGFBP4, IGFBP5, IL6ST, JPT1, KNSTRN, KRT15, KRT19, LDHA, MAGED2, MARCKSL1, MICOS10, MRFAP1, MRPL13, MRPL22, MT-ATP6, MT-CO3, MT-CYB, MT-ND2, MYBL1, NDFIP1, NDUFA8, NDUFB8, NDUFC2, NMU, OLFM1, PCLO, PDCD4, PFKFB3, PGR, PMVK, PPM1K, PRDX4, PRLR, PSENEN, PSMA2, PTTG1, RBBP7, REEP5, RPS10, RUNX1, SDF2, SDSL, SERPINA6, SFPQ, SGK3, SLC40A1, SLTM, SNRPB, SPA17, SRP9, SRSF7, STC2, STMN1, TFRC, THBS1, TIMMDC1, TMBIM4, TPBG, TRAPPC4, TRPS1, TSFM, TTC14, TUBA1A, TUBB4B, UBB, UBE2S, VDAC3, XBP1, ZWINT

Column: media-1.xlsx-up-gene
Caption: genes, and genes overlapping with estrogen response (Extended Data Fig. 1E), (complete list in **Supplementary Table 1**)  Supplementary Table 1: Comparison of Normal_01 with/without 12hr suspensionTab 1. Upregulated genes after 12hr suspensionTab 2. Enriched Hallmark gene sets for upregulated genes after 12hr suspensionTab 3. Enriched gene sets from curated breast cancer signatures for upregulated after 12hr suspensionTab 4. Downregulated genes after 12hr suspensionTab 5. Enriched Hallmark gene sets after 12hr suspensionTab 6. Enriched gene sets from curated breast cancer signatures for downregulated genes after 12hr suspension
Genes (21): AREG, CLDN4, CREM, CTSL, EMP3, GAL, GEM, H1-2, HES1, HES4, HSPB8, ID2, IER3, NR1D1, PLCG2, PTGS2, RAB11FIP1, S100A6, SAT1, SERPINB9, TCIM

Column: media-1.xlsx-down-gene
Genes (115): A2M, ADAMTS9, ADH5, AKAP12, AKR1C3, ALDH2, APOL2, ASNS, BACE2, BST2, C1R, CALD1, CAV1, CAV2, CBR3, CCDC85B, CCL2, CCND3, CCNG1, CCPG1, CD74, COL18A1, CTSS, CYP1B1, DKK3, DST, ECE1, EVA1C, F3, FAM20C, FBXO32, FCGRT, GAS6, GBP1, GBP2, GLUL, GPM6B, GSN, GYPC, HADHB, HAPLN3, HYAL2, IFI6, IFIT3, IFITM3, IFNGR1, IGFBP2, IRF9, KLHL5, KRT17, KRT5, KRT6B, LAMA3, LAMB2, LAP3, LGALS3BP, LHFPL6, LIFR, LY6E, MAP1B, MSMO1, MSRB3, MT1E, MT1X, MX1, MYL9, NEDD9, NFIB, NRP2, NUPR1, PARP14, PDLIM1, PHGDH, PIK3R1, PLAT, PXDN, RAB13, RARRES1, RDX, SAA1, SEMA3C, SERPING1, SFRP1, SLC38A1, SLC7A2, SP100, SPARC, SPARCL1, SRI, SRM, STAT1, STC2, STOM, SYNE2, TACC1, TAGLN, TAP1, TCF4, TGFB1I1, TGFBR3, TNFAIP2, TNFSF10, TPM1, TPM2, TSC22D3, TUBA1A, TUBB2B, TXNIP, UBE2L6, UGP2, VGLL4, WARS1, WDR13, WIPI1, ZBTB16

Column: media-6.xlsx-up-gene
Caption: In InferCNV+ malignant cells, top tamoxifen-regulated genes were plotted (Fig 4C, complete list in **Supplementary Table 6**)  Supplementary Table 6: Response to tamoxifen in InferCNV+ malignant cells within the selected 4 pairs of ER+/HER2- tumorsTab 1. Upregulated genes with tamoxifen treatmentTab 2. Enriched Hallmark gene sets for upregulated genesTab 3. Enriched gene sets from curated breast cancer signatures for upregulated genesTab 4. Downregulated genes with tamoxifen treatmentTab 5. Enriched Hallmark gene sets for downregulated genesTab 6. Enriched gene sets from curated breast cancer signatures for downregulated genes Tab 7. Genes defining scTAM-resistance-M
Genes (389): AAK1, ABHD5, ACBD3, ADAM17, AGR2, AHI1, AKAP17A, AKAP9, ALKBH7, ANKRD12, ANKRD30B, AP1AR, ARCN1, ARF1, ARF4, ARFGAP3, ARL1, ARL4A, ARL5B, ARL8B, ARMCX1, ARMCX3, ASNS, ATF3, ATF4, ATG101, ATXN1, AZI2, BBC3, BET1, BEX2, BLOC1S6, BNIP3L, BOD1, BRD2, BTG1, C12orf57, C15orf61, CALCOCO2, CALR, CALU, CAMTA2, CANX, CCDC174, CCDC186, CCPG1, CD44, CD55, CDK2AP2, CDV3, CDYL, CEBPB, CEBPG, CHAC1, CHD2, CHMP2B, CHPF, CIRBP, CISD2, CKAP4, CKS1B, CLIC4, CLIP1, COPA, COPB1, COPB2, COPE, COPG1, COQ10B, CREBRF, CRELD2, CSGALNACT2, CYCS, CYLD, DDIT3, DDIT4, DDOST, DDX10, DDX18, DDX21, DEK, DESI2, DHCR7, DNAJB11, DNAJB9, DNAJC10, DNAJC12, DNAJC3, DSEL, DST, DUSP1, DUSP10, EBP, EIF1, EIF2A, EIF2AK3, EIF2S2, EIF4B, EIF4EBP1, EIF5, EPRS1, ERLEC1, ERP29, ERP44, ESRP1, FAM107B, FAM110B, FAM177A1, FAM241A, FBXO32, FDFT1, FDPS, FEM1C, FICD, FKBP11, FKBP14, FKBP2, FNIP1, FSIP1, FTH1, FTL, GABARAPL1, GADD45A, GCLC, GCLM, GDF15, GEM, GFPT1, GHITM, GMPPB, GNL3, GOLGA2, GOLGA4, GOLGB1, GOLPH3L, GOLT1B, GORASP2, GOT1, GTF2F2, GTPBP2, H2AC25, HAX1, HBEGF, HBP1, HDLBP, HECTD1, HERPUD1, HM13, HMGCR, HMGCS1, HMOX1, HOOK2, HSP90B1, HSPA13, HSPA5, HSPA9, HYOU1, IARS1, IBTK, IDI1, IFRD1, INSIG1, IRF1, JMJD1C, JUN, JUND, KCMF1, KCNE4, KDELR2, KLF6, KLHL24, LARP1B, LARP6, LDLR, LMAN1, LMAN2, LRRC59, LRRFIP1, LURAP1L, LYSMD3, LZTFL1, MAF1, MAFG, MANF, MAP1LC3B, MAP4, MAPK6, MBNL2, MCFD2, MCUR1, MED8, MGAT1, MIA2, MIA3, MKNK2, MLEC, MORF4L2, MPHOSPH8, MRPS6, MSMO1, MT-ATP8, MT-CYB, MT-ND2, MT-ND4L, MT-ND5, MT1E, MT1F, MT1G, MT1X, MT2A, MTDH, MTHFD2, MYC, MYDGF, NANS, NAPA, NARS1, NEDD4L, NEU1, NFE2L2, NFKBIA, NIBAN1, NRBF2, NUCB2, NUPR1, OSBP, OSER1, OSTC, P4HB, PBRM1, PCMTD1, PDCD4, PDIA3, PDIA4, PDIA6, PELO, PGM3, PHACTR4, PHF20L1, PHGDH, PIM3, PJA2, PLCG2, PLPP5, PNPLA8, PNRC1, PPIB, PPIF, PPP1R15A, PPP2R2A, PRELID3B, PRRC1, PSAP, RAB18, RAB5A, RAB9A, RABAC1, RALA, RASEF, RB1CC1, RBBP4, RBCK1, RBM39, RHOQ, RNF114, RNF187, RNMT, RPN1, RPN2, RPS27, RRAS2, RRBP1, RSL24D1, RSRC2, RTN3, SARAF, SC5D, SCD, SDF2L1, SEC11C, SEC22B, SEC24D, SEC31A, SEC61A1, SEC61B, SEC61G, SEL1L, SELENOK, SELENOS, SEPHS2, SERP1, SESN2, SF3B5, SHMT2, SLC25A36, SLC25A6, SLC30A1, SLC35B1, SLC38A1, SLC38A2, SLC39A7, SLC3A2, SLC6A6, SLC7A1, SLC7A11, SLC9D1, SLK, SMG1, SMIM14, SON, SPAG9, SPCS2, SPCS3, SPIRE1, SPSB3, SPTY2D1, SQLE, SQSTM1, SREK1, SRP19, SRP54, SRP72, SRPRA, SRPRB, SSR1, SSR2, SSR3, STK40, STX3, STX5, SUCO, SURF4, SYF2, TAF1D, TARS1, TAX1BP1, TCEA1, TCEAL9, TCP11L2, TDG, TFG, TGIF1, THRAP3, TIMM44, TKT, TMED10, TMED2, TMED5, TMED7, TMED9, TMEM106B, TMEM214, TMEM258, TMEM263, TMEM39A, TMEM41B, TMF1, TPT1, TRA2A, TRAM1, TRIB1, TRIB3, TRIM27, TRIP11, TSC22D1, TSPYL2, TULP3, TXNRD1, UBC, UBE2B, UBE2Z, UBXN1, UBXN4, UFM1, UNC5B, USO1, VAV3, VEGFA, WIPI1, XPOT, YIPF5, YPEL5, ZBTB21, ZBTB43, ZC3H7A, ZFAND2A, ZNF165, ZNF292, ZNF91
